Paper: PMC11958968
Source: Rummagene, which extracts columns of genes from supplementary tables. Genes are given as human symbols even where the study used another organism, and not in the table's order.

Column: Table1.xlsx-S1-Unnamed_8; Table1.xlsx-S1-Unnamed_11
Genes (113): ALOX5 ADAM10 PRKCD NQO2 KEAP1 HTT DCUN1D1 PTPN1 ANPEP APP NFKB1 CAMK2D PDGFRB NR3C2 NFE2L2 DPP9 ALOX15 TYMS CTSD SCN3A SLC40A1 EHMT2 FPR2 PDE11A CTSB NTRK3 PDE3A ACACA PLA2G2A GRB2 FGR CBX4 MAPT CYP3A4 CA3 PTPN7 GSDMD PTPN2 HDAC10 CASP6 KLK7 PSMB2 CCR2 LOXL3 PDE3B TRIM24 TMPRSS6 HSD17B10 CXCR4 PSMB9 TDO2 KCNH2 LMNA GPR17 GLRA1 GUSB PTPN11 RXFP1 FPR1 AHCY RPA1 PIK3R1 BLM VDR CDC25C ADORA1 S1PR3 KLF5 GRIN1 S1PR5 NTSR2 NR4A1 NR1I2 CYSLTR2 NOX1 CYP19A1 PSMB1 SCD PTGER1 GPBAR1 MIF CCR1 CDK2 SLC9A1 ABCC1 PIN1 METAP2 PTGS1 AURKB LOX DUSP3 MGLL LOXL2 CACNA1H P2RY12 TOP2A C5AR1 TDP1 THPO ALDH1A1 HTR2A LOXL4 NTRK1 SCN2A MTOR TOP1 GPR35 HPGD KDM1A SIRT3 AR SLC6A5 CHRNB4
